Paper: PMC8965078
Gene lists read by software from the paper's tables and supplementary files (Rummagene). Names were converted to human gene symbols, whatever the organism studied; row order is not kept.

Column: DataSheet1.docx-0-Library; DataSheet1.docx-1-Library
Caption: Click here for additional data file
Genes (6): C4A XCL1 C3 C5 C6 C2

Column: fgene-13-828292.nxml--Target_DEGs
Caption: that 29 mRNAs were targeted by cleaving and 16 mRNAs were targeted by binding (**Table 5**)  Target DEGs of miRNAs transcribed from DMRs along with their encoded proteinsACTR3ALG2ATP8A1ATXN1C7DIS3L2DLGAP4DPY19L3ECM1EI24EIF4E3EPAS1ERAP1FAM227BFBXW7FOXK1GIMAP1GLYR1IKBKBITPR2KIAA0232LOC102412044LOC102415248LRP11LSMEM1MAPKAP1NAP1L1NEXNPLXNA2PON1PPHLN1PPIL4RCN1RMC1RRP1BSCARB1SENP3SIN3ASYNE3TFECTNRC6ATNRC6BUSP34ZRANB1
Genes (42): ATP8A1 FOXK1 DIS3L2 ACTR3 ERAP1 DLGAP4 GIMAP1 TNRC6A SYNE3 RRP1B SENP3 KIAA0232 NEXN DPY19L3 ZRANB1 ECM1 FAM227B IKBKB ITPR2 ATXN1 SIN3A LSMEM1 TFEC SCARB1 EIF4E3 EI24 GLYR1 USP34 LRP11 C7 RCN1 PLXNA2 EPAS1 ALG2 PPHLN1 MAPKAP1 RMC1 TNRC6B FBXW7 NAP1L1 PON1 PPIL4
